Paper: PMC3650073
Source: Rummagene, which extracts columns of genes from supplementary tables. Genes are given as human symbols even where the study used another organism, and not in the table's order.

Column: pone.0063793.s006.docx-0-Gene
Caption: IFIT2 and PKR showed delayed induction at 48 h post HEV infection (Table 1, **Table S3**)  Gene expression analysis of A549 cells infected with HEV, UV inactivated HEV and H3N2 virus. (DOCX)  Click here for additional data file
Genes (26): PIAS1 IFI27 TRAF6 TRAF3 STAT2 PIAS2 STAT1 ISG15 MX1 JAK2 GBP1 SOCS2 IRF1 IFI44 GBP2 IFNAR1 IFNAR2 IRF7 SOCS1 IRF9 B2M OAS1 SOCS3 STAT3 ADAR JAK1

Column: pone.0063793.s004.docx-0-Detector
Caption: chosen for the study and the array cards were procured from Applied Biosystems (USA) (**Table S1**)  List of the genes assayed by TaqMan Low Density Array (TLDA). (DOCX)  Click here for additional data file
Genes (94): IFIT1 NFKBIB TRAF6 JAK2 IFNW1 IFNG DHX58 JAK1 CFLAR IFNA1 TLR7 RIGI TANK IFNGR2 TBK1 SOCS5 OAS1 MX2 ATF1 IFIT2 IRF7 JAK3 GBP1 PSME2 CXCL8 IFI44 IKBKE IFNB1 NOS2 SOCS3 NFKB1 CD40 FAS IKBKB XAF1 FADD CCL20 B2M RSAD2 CXCL10 TLR3 IL6 IFIH1 GBP2 LTA PRKRA IL10 NFKB2 RIPK1 ATF5 CXCL9 IRAK2 IRF9 TRIM25 MYD88 STAT2 TICAM1 TNFAIP3 PIAS1 ADAR TRAF3 MAVS XIAP TAP1 OAS2 IFNAR1 PIAS2 IL12A STAT4 TNFSF10 SOCS1 CASP8 PIK3CB MX1 TIRAP TLR4 IRF1 STAT1 IKBKG IFNAR2 IRAK1 EIF2AK2 HPRT1 TLR8 IRF3 SOCS4 TAPBP IFI27 IL18 TLR2 SOCS2 ISG15 STAT3 TNF
